Gene lists read by software from the paper's tables and supplementary files (Rummagene). Names were converted to human gene symbols, whatever the organism studied; row order is not kept.

Genes (19): C4A, HSPG2, SLC5A8, TMEM252, CUBN, KDR, SCGN, LRP2, PCDHGC3, CLDN2, KL, HAVCR1, AKAP12, UGT2A3, SPON1, PEG10, LYZ, NPR3, CDH13
Column: 12672_2025_1994_MOESM1_ESM.docx-0-gene_name

Paper: PMC12014891
